Paper: PMC9279615
Source: Rummagene, which extracts columns of genes from supplementary tables. Genes are given as human symbols even where the study used another organism, and not in the table's order.

Column: Data_Sheet_7.XLSX-S7a_DE_miRNA_target_gene-Target_gene_symbol
Caption: system development (GO:0055123). Similarly, the KEGG pathways of the target genes are shown in **Supplementary Table 7B**  DE miRNA and mRNA fragment functions  Click here for additional data file
Genes (1639): A4GALT, AAMP, AANAT, AARS1, ABCA2, ABCF3, ABHD12, ABHD13, ABHD17A, ABHD6, ABHD8, ABI2, ABTB1, ACAD8, ACBD5, ACE, ACOT7, ACOT9, ACOX1, ACP2, ACSL5, ACSS2, ACTA1, ACTG2, ACTR1A, ACVR1B, ADA, ADAM10, ADAMTS3, ADCY2, ADCYAP1, ADD3, ADGRA2, ADGRG1, ADGRL2, ADORA3, AGAP3, AGO1, AGO4, AGPAT5, AGRN, AGRP, AGT, AGTR2, AGXT, AHCY, AHCYL1, AHCYL2, AHSA1, AIDA, AIF1L, AIFM3, AIP, AK3, ALDH1A3, ALDH5A1, ALKBH5, AMH, ANAPC15, ANGPTL4, ANKDD1B, ANKH, ANKLE1, ANKRD1, ANKRD26, ANKRD40, ANKRD44, ANKRD52, ANPEP, ANTKMT, AP1B1, AP1M1, AP2B1, AP2M1, AP3M2, AP3S2, AP4E1, APCDD1, APIP, APLN, APOOL, APPBP2, AQP3, AR, ARAP3, ARF1, ARHGAP1, ARHGAP17, ARHGAP19, ARHGAP26, ARHGAP35, ARHGAP44, ARHGAP45, ARHGEF11, ARHGEF9, ARID3A, ARIH2, ARL15, ARL6IP1, ARL8A, ARL8B, ARMC1, ARMC6, ARNT, ARPC4, ARPP19, ARRDC1, ART4, ARTN, ARV1, ARVCF, AS3MT, ASB3, ASCL1, ASF1A, ASPHD2, ASPNAT, ASPSCR1, ASXL1, ATCAY, ATF6, ATG4B, ATG4C, ATL1, ATP13A2, ATP2A3, ATP2B1, ATP2B4, ATP5MK, ATP6V0D2, ATP6V1B2, ATP6V1H, ATP8B2, ATRIP, ATXN7L3, AWAT1, AXIN1, B2M, B3GNT5, B4GALT2, B9D1, BAALC, BACE1, BAIAP2, BAK1, BANP, BAP1, BATF, BBS7, BCAP31, BCL11A, BCL2A1, BCL2L1, BCL2L10, BEND6, BEND7, BET1L, BHLHE22, BIRC2, BLOC1S2, BLTP2, BMF, BMP5, BORCS7, BRD2, BRPF1, BRPF3, BRS3, BSDC1, BSG, BSND, BTBD17, BTBD19, BTG2, C16orf89, C17orf113, C1GALT1, C1QL2, C1QTNF6, C1QTNF8, C1orf159, C21orf58, C3orf70, C5, C9orf78, CA6, CACNA2D1, CACNB1, CACNB3, CACYBP, CADM1, CALHM5, CAMK1D, CAMK2D, CAMK2N2, CAPN15, CAPZA1, CAPZA2, CARMIL1, CARTPT, CASP2, CASTOR2, CASZ1, CATSPER2, CAVIN1, CAVIN4, CBLN1, CBX2, CBY1, CCDC12, CCDC149, CCDC43, CCDC61, CCDC80, CCDC92, CCK, CCL19, CCL21, CCN1, CCND3, CCNT1, CCR10, CCR8, CCT8, CD1B, CD1C, CD247, CD300LG, CD34, CD38, CD3E, CD40, CD48, CD5, CD72, CD79B, CD80, CD81, CD8B, CD99, CDC25B, CDC37, CDC42, CDC42SE1, CDC42SE2, CDH1, CDH13, CDH5, CDHR4, CDK11A, CDK15, CDK5, CDK6, CDK8, CDK9, CDKN2A, CDKN2B, CDON, CDS2, CDX1, CELF5, CELSR2, CENPI, CENPM, CENPX, CEP19, CEP43, CEP68, CERCAM, CERS5, CFAP20, CFAP36, CFD, CFDP1, CFTR, CHD2, CHD5, CHGA, CHL1, CHM, CHMP1A, CHMP2B, CHRDL1, CHRM4, CHRNA10, CHRNA5, CHRNA6, CHRNB3, CHST3, CHTF18, CIAO1, CIAPIN1, CIB1, CILP2, CLCF1, CLCN5, CLCN6, CLCN7, CLDN1, CLDN12, CLDN2, CLDND1, CLIC2, CLN5, CLP1, CLTB, CMPK1, CMTM3, CMTM7, CNEP1R1, CNIH4, CNMD, CNN1, CNNM2, CNOT12, CNOT4, CNOT9, CNP, CNTNAP1, CNTNAP4, COL8A1, COL9A1, COLGALT1, COMMD3, COPZ1, CORO2A, COX19, CPAMD8, CPEB1, CPLX1, CPN2, CPS1, CPSF2, CPXM1, CRADD, CRCP, CREB1, CREBL2, CRISPLD1, CRLF3, CRTC1, CRYBA4, CRYBG2, CRYM, CSDC2, CSF1, CSF1R, CSF3, CSNK1G1, CSPG5, CSTB, CTPS1, CTSC, CTU2, CUL2, CUX1, CX3CL1, CXCL12, CXCR5, CYBB, CYP2W1, CYP46A1, CYSLTR1, CYSLTR2, D2HGDH, DAB1, DALRD3, DAZAP2, DBNDD1, DCAF12, DCAF7, DCAKD, DCLK1, DCTN1, DCTN3, DCTN4, DCUN1D2, DDR1, DDR2, DDX19B, DDX3X, DDX4, DDX42, DDX59, DDX6, DECR2, DEF8, DENND1A, DENND2C, DGAT2, DGKZ, DGUOK, DHDDS, DHH, DHODH, DHRS3, DHX30, DHX38, DHX40, DIABLO, DIO2, DIPK1C, DIPK2A, DIXDC1, DLC1, DLGAP3, DLGAP4, DLX3, DLX6, DMD, DMRT1, DNAAF2, DNAJB12, DNAJC15, DNAJC22, DNAJC27, DNAJC7, DNAJC8, DNAL1, DNAL4, DNASE1, DNASE2B, DNMT3B, DNPEP, DOCK10, DOHH, DOK5, DPH1, DPP9, DQX1, DRD2, DRG2, DRP2, DTD1, DTX2, DTX4, DUSP21, DUSP23, DUSP5, E2F1, E2F4, EBNA1BP2, EDEM1, EEF1A1, EEF2, EFCAB10, EFHD2, EFTUD2, EGFR, EGLN1, EIF2B3, EIF4B, EIF4EBP2, EIF5A2, EIF6, ELAVL1, ELN, ELOA, ENDOV, ENGASE, ENHO, ENPP6, ENTPD1, ENTPD2, ENTPD3, EOMES, EPB41L1, EPHB1, EPHB3, EPHX1, EPN3, EPS15L1, ERBB2, ESM1, ESRP2, ESS2, EVA1B, EXD3, EXOC3L1, EXOC6, EYA3, EZH1, F3, FAAH2, FABP3, FAM107B, FAM174C, FAM177A1, FAM20B, FASLG, FASN, FAXDC2, FBXL16, FBXL20, FBXO2, FBXO40, FBXO42, FBXO45, FBXW5, FCHO1, FDFT1, FGF10, FGF19, FGF6, FGFR1, FGFR4, FGFRL1, FGR, FITM2, FKBP1A, FKBP9, FLNA, FLOT1, FLOT2, FLT4, FMOD, FN3KRP, FNDC3A, FNTA, FOS, FOXJ2, FRMD6, FSHB, FSTL1, FSTL4, FTSJ3, FUNDC1, FURIN, FXYD6, FYN, FZD3, FZD7, GABRD, GADD45B, GALE, GALK2, GALNS, GAPVD1, GATA4, GCLM, GCM1, GCNT4, GDAP1L1, GDPD2, GDPD4, GDPD5, GFOD2, GFPT1, GGA3, GHDC, GHITM, GHRH, GIGYF2, GINS4, GJA1, GJC2, GLB1, GLI1, GLIPR2, GLP2R, GLT8D1, GM2A, GMDS, GMPPA, GMPR, GNA11, GNA13, GNAT2, GNE, GNG12, GNG2, GNG5, GNGT2, GNS, GOLGB1, GORASP1, GP5, GPATCH8, GPC1, GPD2, GPM6B, GPR149, GPR162, GPRC5C, GPX8, GRAMD1B, GRB10, GREB1L, GRIFIN, GRK2, GRK3, GRP, GSTT1, GSTZ1, GTF2E2, GTF3C5, GYPC, GZF1, H2AX, H2AZ2, HACD2, HACE1, HAGH, HAGHL, HAO2, HAS3, HAVCR1, HCLS1, HDAC1, HDAC7, HEBP1, HEBP2, HEYL, HHATL, HIBCH, HIC1, HIF1A, HIF3A, HINFP, HK1, HM13, HMGCL, HNRNPLL, HOGA1, HORMAD1, HOXA11, HOXA13, HOXA6, HOXC8, HOXD8, HPCA, HPCAL4, HPD, HSD11B1L, HSD3B1, HSP90B1, HSPA13, HTR1A, HTR1B, HYAL3, HYCC1, HYOU1, IBA57, ICOSLG, IDH2, IDH3B, IFFO1, IGF2, IGFBP2, IGFBP4, IGFBP7, IGSF11, IGSF21, IKBKB, IKZF2, IKZF3, IL10RA, IL12RB2, IL17RA, IL19, IL2RB, IL2RG, IL6R, ILF2, ILK, IMPA1, INHA, INHBE, INO80, INSRR, INTS11, INTS9, IPO13, IRF2, IRF7, IRX6, ISG20L2, ITGA11, ITGA2B, ITGA3, ITGA9, ITGB3BP, ITPA, ITPR1, IYD, JAZF1, JDP2, JMY, JPT1, JUN, JUP, KANSL2, KAT7, KATNB1, KBTBD4, KCNC3, KCNC4, KCNG2, KCNIP1, KCNIP2, KCNK15, KCNMB4, KCTD10, KCTD17, KCTD7, KCTD9, KDM2A, KIAA0319L, KIAA0513, KIAA1671, KIF1A, KIF1B, KIF21B, KIF3B, KIFAP3, KIRREL1, KLF11, KLF7, KLHDC1, KLHL11, KLHL12, KLHL14, KLHL15, KLHL18, KLHL20, KLHL24, KLHL6, KLHL8, KLHL9, KMT5C, KPNA3, KPNA6, KREMEN1, KRT14, KRT23, KRT75, KY, L2HGDH, LAMP2, LAMP3, LAMTOR2, LAP3, LARP1, LARP4, LBH, LCK, LCLAT1, LDHA, LDLRAP1, LEFTY2, LFNG, LGALS3, LHFPL4, LHFPL5, LHFPL6, LHX6, LIMK1, LIX1, LLPH, LMAN2, LMBR1, LMF2, LOXL2, LPP, LRCH2, LRP11, LRP3, LRR1, LRRC20, LRRC73, LRRTM4, LTO1, LYRM1, LZTS1, MACF1, MAD2L2, MAF, MAF1, MAFF, MAFK, MAML2, MAP1LC3B2, MAP2K3, MAP2K7, MAP3K14, MAP3K3, MAP6, MAPDA, MAPK10, MAPK6, MAPKAPK3, MAPKBP1, MAPRE2, MARCKSL1, MARK3, MASTL, MBNL1, MBNL2, MBNL3, MBP, MCAM, MCEE, MCF2, MCF2L2, MCRIP1, MDGA1, MEA1, MEAF6, MED13L, MED24, MED8, MEF2D, MEOX1, METRNL, MFAP3, MFAP3L, MFGE8, MFN1, MFSD2A, MGAT3, MGAT4C, MGLL, MGME1, MGRN1, MIB2, MICU1, MID1IP1, MIEF1, MIEF2, MIEN1, MIER2, MIS18A, MLEC, MLF2, MLLT10, MLNR, MLPH, MLXIPL, MMACHC, MME, MMP23B, MMP9, MND1, MNT, MOB1A, MON1A, MON2, MPHOSPH10, MPP2, MPP3, MPZL2, MRPL13, MRPL48, MRRF, MRTO4, MSANTD2, MSL1, MSRB3, MTCL2, MTFMT, MTFP1, MTFR1, MTMR11, MTMR2, MTMR4, MTSS2, MVB12B, MVD, MXD1, MYLK2, MYMK, MYO1A, MYO1E, MYO1F, NAP1L1, NATD1, NCAM1, NCAN, NCKAP1L, NCKIPSD, NCMAP, NCOA7, NDUFB1, NDUFB9, NDUFS5, NEBL, NECAB2, NECAB3, NECAP2, NECTIN1, NECTIN4, NEGR1, NEK9, NELFA, NEMP1, NENF, NEU4, NEURL1, NEUROG1, NF2, NFASC, NFAT5, NFE2L1, NFIX, NFKBIZ, NFYC, NGEF, NGFR, NHERF2, NHLH1, NHLRC3, NHSL3, NKAIN4, NKX2-3, NKX2-5, NKX6-2, NME3, NME6, NMRAL1, NMRK2, NMUR1, NOB1, NOC4L, NOS3, NOTCH2, NOVA1, NPEPPS, NPLOC4, NPRL2, NPRL3, NPTN, NR1H3, NR2E1, NR5A1, NRIP3, NRSN1, NRTN, NRXN1, NUBPL, NUDCD3, NUDT14, NUMB, NUP62, ODF2, OGA, OLIG2, OPRL1, ORC6, ORMDL1, OSBP2, OSCP1, OSTC, OTOP3, OTUB1, OTUD7B, OXLD1, OXNAD1, P2RX4, P2RX5, P2RY1, P3H2, P3H4, P4HA2, PABIR1, PABPC1L, PAFAH1B1, PAFAH1B2, PAK4, PALM, PALMD, PALS1, PAN2, PAOX, PARD3, PARD3B, PARD6A, PARM1, PARP6, PARVG, PASK, PAX5, PAX7, PAX9, PBX1, PCBD2, PCBP2, PCDH1, PCGF2, PCIF1, PCSK7, PDCD2, PDE1B, PDE4B, PDE4D, PDGFD, PDK2, PDK4, PDLIM3, PDLIM7, PDZD11, PDZK1IP1, PELI1, PEPD, PER3, PEX1, PEX6, PFDN2, PFDN5, PFKL, PGAM1, PGF, PGK1, PGLS, PGM3, PGP, PHF24, PHYHIPL, PIERCE1, PIGO, PIK3CD, PIK3R6, PIM1, PIP4K2A, PIRT, PKM, PLA1A, PLA2G12B, PLA2G1B, PLA2G2A, PLBD1, PLCD4, PLCXD2, PLEKHA6, PLEKHF1, PLEKHJ1, PLEKHM1, PLEKHM2, PLEKHO1, PLIN2, PLK1, PLK3, PLOD2, PLP1, PLPP5, PLPPR3, PLSCR5, PLXND1, PMM1, PMM2, PMP22, PNPLA6, PNPLA7, PNPO, PODXL, POFUT1, POFUT2, POLA1, POLDIP2, POLDIP3, POLL, POMC, POSTN, POU1F1, PPARD, PPAT, PPCDC, PPCS, PPHLN1, PPM1B, PPM1G, PPP1CA, PPP1R12B, PPP1R17, PPP1R2, PPP1R9B, PPP2CA, PPP2R2D, PPP2R5A, PPP2R5C, PPP6C, PRCC, PRDX6, PRELP, PRKAB1, PRKAG1, PRKCA, PRKCI, PRKD3, PRPF6, PRPSAP1, PRR5, PRRC2C, PRRG1, PRRG3, PRRX2, PRTG, PSD2, PSMD11, PSMD14, PSMD5, PSME3, PSME4, PSTPIP1, PTDSS1, PTGDR, PTGER3, PTGES2, PTGS1, PTK7, PTN, PTPA, PTPN2, PTPN20, PTPN22, PTPRF, PTPRN, PTPRT, PUF60, PUS1, PXMP4, PXN, PYCR1, PYY, QNG1, QPCT, RAB10, RAB17, RAB19, RAB22A, RAB26, RAB28, RAB31, RAB35, RAB3A, RAB5C, RAB7B, RAB9B, RABGAP1L, RABGGTB, RAD23A, RAD51D, RAD54L2, RALGAPA1, RALGAPB, RALY, RANBP9, RANGAP1, RAP1GAP2, RAP1GDS1, RAPGEF1, RARG, RASAL1, RASD1, RASGEF1B, RASGRP1, RASL10A, RASL12, RASSF5, RBBP4, RBFA, RBIS, RBM10, RBM12B, RBM4, RBPMS2, RCAN1, RCBTB1, RCC2, RCOR3, RDH10, RDH14, REEP1, REEP5, REG4, RELL2, RELT, REM1, REN, RFFL, RFWD3, RFX2, RFXAP, RGL1, RGR, RGS14, RGS18, RGS5, RGS9BP, RHBG, RHO, RHOBTB2, RHOC, RILP, RIMS3, RIPOR2, RIT1, RLBP1, RNASEH2A, RNF11, RNF123, RNF150, RNF166, RNF220, RNF24, RNGTT, RORC, RPAP3, RPIA, RPL10A, RPL35, RPL4, RPP25, RPRD2, RPS17, RPS3, RPTOR, RRAS2, RRM1, RRP12, RSPRY1, RTKN, RTN4, RUFY3, RUNX3, RXFP1, RXRG, S100A11, S1PR1, SAMD13, SAR1A, SARNP, SAV1, SBDS, SBK1, SBNO2, SCAMP4, SCAMP5, SCAP, SCD, SCD5, SCG5, SCLY, SCN4A, SCPEP1, SCRG1, SCRN2, SCRN3, SDC4, SDK1, SEC31B, SEC61A1, SEC61A2, SELENBP1, SELENOT, SEMA6B, SERBP1, SERHL2, SERINC4, SERPINC1, SERPINF2, SERTAD2, SESN2, SETBP1, SETD7, SEZ6, SEZ6L, SF3B5, SFRP1, SFTPC, SFXN3, SGK1, SGMS1, SGPP2, SGTA, SH3BGRL, SH3BGRL2, SH3BGRL3, SH3BP5, SH3D19, SH3GL1, SH3PXD2B, SHISA3, SHISA4, SHROOM4, SIAH2, SIGMAR1, SIRAL1, SIRPA, SIRT4, SIRT6, SIRT7, SIX1, SKAP1, SLC12A5, SLC13A3, SLC16A3, SLC1A6, SLC20A1, SLC20A2, SLC25A1, SLC25A10, SLC25A25, SLC25A36, SLC25A42, SLC25A44, SLC25A48, SLC26A7, SLC29A4, SLC2A1, SLC2A11, SLC35B2, SLC38A12, SLC38A3, SLC39A14, SLC39A3, SLC39A6, SLC45A3, SLC46A1, SLC46A2, SLC47A1, SLC48A1, SLC49A3, SLC5A6, SLC66A1, SLC66A2, SLC6A13, SLC6A18, SLC7A5, SLC7A6OS, SLC9A1, SLIRP, SLIT2, SMAP2, SMARCB1, SMO, SMOC1, SMTN, SNAI1, SNAP25, SNCB, SNCG, SNTA1, SNX10, SNX12, SNX9, SOCS3, SOCS7, SOX1, SOX17, SP1, SPATA20, SPG7, SPON1, SPSB1, SRC, SRF, SRGAP1, SRPRA, SRRM1, SRSF11, SRSF7, SSH2, SSR1, SSTR2, SSU72, ST13, ST14, ST3GAL2, ST3GAL3, ST3GAL4, ST3GAL6, ST6GALNAC1, ST6GALNAC4, ST8SIA6, STARD3, STAT3, STAU2, STEAP4, STIM1, STK10, STK11IP, STK25, STK32A, STK32C, STK40, STMN1, STON1, STRADA, STRIP1, STUB1, STX10, STX12, STX1A, STX3, STX8, STXBP4, SUCLG1, SUMO1, SUPT4H1, SVBP, SYNGR1, SYNGR2, SYNGR3, SYNPO, SYT12, SZRD1, SZT2, TADA2A, TADA3, TAF13, TAL1, TAL2, TASOR2, TAT, TATDN3, TBC1D15, TBC1D20, TBC1D23, TBC1D9, TBK1, TBR1, TBX18, TBX3, TCF21, TCF3, TCIM, TCP11L2, TEKT1, TEN1, TENT4A, TERF2IP, TEX264, TF, TFCP2, TFDP2, TFEB, TFG, TGFB2, TH, THPO, THRA, THRSP, THY1, TIMELESS, TIMM22, TIMM8A, TIMM9, TIMP2, TLCD4, TLCD5, TLN1, TLX1, TMBIM6, TMCC1, TMCO1, TMCO4, TMED3, TMEM115, TMEM132A, TMEM132C, TMEM140, TMEM158, TMEM184B, TMEM229B, TMEM230, TMEM254, TMEM259, TMEM37, TMEM39B, TMEM47, TMEM51, TMEM52B, TMEM63B, TMEM63C, TMEM65, TMEM70, TMEM71, TMLHE, TMOD3, TMSB15B, TNFRSF10B, TNFRSF21, TNFSF13B, TNFSF8, TNIP1, TNNC1, TNNI1, TOM1L2, TOR1AIP2, TOR1B, TOR4A, TP53INP1, TP63, TPD52, TPM4, TRAF1, TRAF5, TRAF7, TRAIP, TRAPPC2L, TRIAP1, TRIM23, TRIM29, TRIM45, TRIM54, TRIM59, TRIM71, TRIM9, TRIP4, TRPC3, TRPC4AP, TRPC7, TRPM2, TSC22D3, TSLIG1, TSNARE1, TSPAN19, TSPAN32, TSPO, TTI1, TTL, TTPAL, TTYH2, TUBA1A, TUBAL3, TUBB, TUBG1, TWF1, TWF2, TWIST2, TWSG1, TXNDC15, TXNIP, UBA3, UBAC2, UBE2D3, UBE2Q2, UBLCP1, UBQLN4, UBTF, UBXN10, UBXN2B, UBXN7, UGP2, UNC45A, UNC5B, UNG, URM1, UROD, USB1, USE1, USF1, USO1, USP19, USP2, USP4, USP43, USP45, USP48, UST, VAC14, VAV2, VIPAS39, VIT, VMA12, VPS25, VPS37C, VPS45, VPS53, VRTN, VSTM4, VSTM5, VSX2, VTA1, VWA1, WASF2, WASHC3, WBP1, WDFY1, WDHD1, WDR31, WDR81, WDR82, WDR86, WDR89, WNK1, WNT1, WNT2B, WNT3, WNT4, WNT6, WSCD1, WT1, WWC1, XPO6, XRN2, XYLT2, YARS1, YBEY, YJU2B, YPEL2, YWHAE, YWHAZ, ZBTB26, ZC3H15, ZC3H3, ZC3HC1, ZCCHC17, ZDHHC17, ZDHHC22, ZDHHC23, ZDHHC3, ZDHHC5, ZDHHC9, ZFHX3, ZFP36L1, ZFP64, ZFPM1, ZFYVE1, ZMYND10, ZMYND19, ZNF143, ZNF236, ZNF335, ZNF341, ZNF384, ZNF385B, ZNF385C, ZNF512B, ZNF521, ZNF609, ZNF622, ZNF638, ZNF687, ZNF76, ZNG1A, ZSWIM8, ZWILCH, ZYX

Column: Data_Sheet_9.XLSX-S9c_hubmRNA_microbes_species-Gene_symbol; Data_Sheet_9.XLSX-S9d_hubmRNA_pathway-Gene_symbol
Caption: edges generated between them (| r| < 0.5, p < 0.05) (Figure 3B and **Supplementary Table 9A**)  Hub gene network  Click here for additional data file
Genes (13): AGTR1, AMY1A, AMY2A, CCDC172, CELA2A, CPA5, CTRB2, CTRC, CTRL, GFI1B, PLA2G1B, SMAGP, SYCN
